Paper: PMC12525505
Source: Rummagene, which extracts columns of genes from supplementary tables. Genes are given as human symbols even where the study used another organism, and not in the table's order.

Column: ijms-26-09562.nxml-Table_3-Gene
Genes (9): ACTG1 CCNQ CREB3L2 CREB3L4 DUSP23 KLK3 MXD4 RPL19 RPS17
